Source: Rummagene, which extracts columns of genes from supplementary tables. Genes are given as human symbols even where the study used another organism, and not in the table's order.

Genes (16): ACAN, ADAMTS5, BAK1, CASP7, COL10A1, COL2A1, GAPDH, IL11, MGP, MMP13, MMP3, PMAIP1, RUNX2, SDHA, SOX9, TGFA
Column: mmc2.docx-2-Gene_primer
Caption: Multimedia component 2

Genes (11): ACAN, ADAMTS5, BAK1, CASP7, COL10A1, COL2A1, MMP13, MMP3, PMAIP1, RUNX2, SOX9
Column: mmc2.docx-3-Unnamed_0
Caption: Multimedia component 2

Paper: PMC9718246
